Gene lists read by software from the paper's tables and supplementary files (Rummagene). Names were converted to human gene symbols, whatever the organism studied; row order is not kept.

Genes (38): ABTB3 ANP32D ATP10A C20orf141 CHRNB4 CLDN1 EML6 FBRSL1 GNG7 GRTP1 IRS2 KPNA5 KRTAP16-1 KSR2 LRRC1 MACROD1 OR9K2 OTUD4 PAQR8 PDZD2 PDZD8 PHLPP1 PLCB4 PLEKHA7 PPP1R10 PRKCH PSTPIP1 SCN8A SCNN1G SCUBE1 SUN2 TENM2 TNRC6B TRIP10 TSNARE1 UBASH3B XKR6 ZNF592
Column: pmed.1003229.s001.xlsx-Table_J-Unnamed_19
Caption: the PyroMark Assay Design Software (Qiagen). Primer sequences are shown in Table A in **S1 Data**  Supplementary tables.Table A: List of pyrosequencing primers. Table B: Comparison of samples included in cohort vs samples not included in this analysis. Table C: Total list of dmCpGs associated with maternal GDM. Table D: Total list of dmCpGs associated with maternal GDM after adjustment for maternal BMI. Table E: Total list of dmCpGs associated with 1-h glucose levels. Table F: Total list of dmCpGs associated with 2-h glucose levels. Table G: List of dmCpGs overlapping between the different analyses. Table H: List of dmCpG associated with maternal GDM after adjustment for gestational age at OGTT. Table I: List of dmCpGs asscociated with maternal 1-h glucose levels after adjustment for gestational age at OGTT. Table J: List of dmCpGs associated with GDM and 1-h glucose in the sex-stratified analysis. Table K: Top 20 enriched GO terms from the methylGSA analysis. Table L: Total list of DMRs associated with maternal GDM. Table M: Total list of DMRs associated with 1-h glucose levels. Table N: Total list of DMRs associated with 2-h glucose levels. Table O: List of DMRs overlapping between the different analyses. Table P: List of GDM-associated dmCpGs overlapping GDM-associated DMRs. Table Q: Total list of dmCpGs associated with 1-h glucose levels after adjustment for intervention. Table R: Total list of dmCpGs associated with GDM after adjustment for intervention. Table S: Total list of dmCpGs associated with GDM in the control arm of the intervention. Table T: Total list of dmCpGs associated with 1-h glucose levels in the control arm of the intervention. Table U: Difference in the effect sizes between the control and intervention arm of the CpG associations with GDM and 1-h glucose levels. Table V: Total list of significant mQTLs with the dmCpGs associated with 1-h glucose levels in the control arm of the intervention.(XLSX)  Click here for additional data file

Genes (23): AKAP12 ARHGAP45 AVP CCDC180 CHRNE CHSY1 CMYA5 DMKN HIVEP3 HLA-DMB HLA-DRA LILRA4 MCF2L MLNR OXT PLAAT4 PLCH1 PLEKHB1 PRR5L SLC45A4 SPON1 THEMIS2 USP2
Column: pmed.1003229.s001.xlsx-Table_L-Overlapping_promoters

Genes (55): ADGRG1 AIRE AMPD2 APCDD1 ARHGAP45 ARHGEF17 AVP BOLL CASP10 CHRNE CMYA5 CRHBP CYBC1 CYTH1 F2RL1 FBRSL1 GP9 HLA-DMB HLA-DPA1 HLA-DPB1 HLA-E HMHB1 HR HYAL2 IRF8 ISG20 KIF12 KPNA5 KRTAP16-1 LMO7 MXRA8 OXT PBX1 PDLIM4 PLAAT4 PLCH1 PLEKHB1 PPCDC PRR5L RAPGEF6 RCC2 SLC38A1 SLC45A4 SLC67A1 SLC7A6 SORBS1 SPON1 TCP11 THEMIS2 TMEM184A VMP1 WT1 ZBTB47 ZC3H12D ZC3H7A
Column: pmed.1003229.s001.xlsx-Table_M-Overlapping_promoters

Genes (12): ARHGAP45 ARID3A AVP CHRNE CHSY1 HLA-DRA MLNR PLCH1 SLC45A4 SPON1 THEMIS2 USP2
Column: pmed.1003229.s001.xlsx-Table_O-Unnamed_3

Genes (16): ALPK3 ARHGAP45 AVP CACNG4 CCDC102A CFAP92 DTX4 IGF1R MRC2 OTOF PFKP PHLPP1 SEC14L6 TENT5C TMEM156 TNS3
Column: pmed.1003229.s001.xlsx-Table_S-UCSC_RefGene_Name

Paper: PMC7643947
